Paper: PMC9006286
Gene lists read by software from the paper's tables and supplementary files (Rummagene). Names were converted to human gene symbols, whatever the organism studied; row order is not kept.

Column: advancesADV2021004856-suppl1.docx-6-ABL1
Caption: Click here for additional data file
Genes (19): ACD, ASXL1, ATM, ATR, ATRX, B2M, BCOR, BCORL1, BRAF, BRCA1, BRCA2, BRCC3, CALR, CBL, CCND1, CDKN2A, CDKN2B, CEBPA, CREBBP

Column: advancesADV2021004856-suppl1.docx-6-CSF3R
Caption: Click here for additional data file
Genes (18): CSNK1A1, CTC1, CTCF, CUX1, DDX41, DKC1, DNMT3A, EP300, ETNK1, ETV6, EZH2, FLT3, GATA2, GNAS, GNB1, HLA-A, HLA-B, HLA-C

Column: advancesADV2021004856-suppl1.docx-6-HLA-DMB
Caption: Click here for additional data file
Genes (19): HLA-DOA, HLA-DOB, HLA-DPB1, HLA-DQB1, HLA-DRB1, HLA-F, IDH1, IDH2, IKZF1, JAK1, JAK2, JAK3, KDM6A, KIT, KRAS, LUC7L2, MAP2K1, MAPK14, MDM4

Column: advancesADV2021004856-suppl1.docx-6-MPL
Caption: Click here for additional data file
Genes (19): MYC, MYD88, NAF1, NF1, NFE2, NHP2, NOP10, NOTCH1, NPM1, NRAS, PARN, PCGF1, PDS5B, PHF6, PIGA, POT1, PPM1D, PRKCD, STN1

Column: advancesADV2021004856-suppl1.docx-6-PRPF8
Caption: Click here for additional data file
Genes (19): PTEN, PTPN11, RAD21, RB1, RIT1, ROCK1, RTEL1, RUNX1, SAMD9, SAMD9L, SBDS, SETBP1, SETD2, SF3B1, SH2B3, SMC1A, SMC3, SRSF2, STAG2

Column: advancesADV2021004856-suppl1.docx-6-STAT3
Caption: Click here for additional data file
Genes (17): NSD2, STAT5B, TEN1, TERF1, TERF2, TERF2IP, TERT, TET2, TINF2, TP53, U2AF1, ULK1, USP7, WRAP53, WT1, YLPM1, ZRSR2

Column: advancesADV2021004856-suppl1.docx-11-
Caption: Click here for additional data file
Genes (25): ASXL1, ATM, BCOR, BRCC3, CALR, CBL, DNMT3A, ETV6, EZH2, GNAS, IDH1, KDM6A, MPL, NF1, NFE2, NRAS, PPM1D, PTPN11, RAD21, RUNX1, SF3B1, SMC1A, SMC3, TET2, ZRSR2

Column: advancesADV2021004856-suppl1.docx-14-
Caption: Click here for additional data file
Genes (7): ASXL1, CALR, DNMT3A, MPL, NFE2, SF3B1, TET2
